Source: Rummagene, which extracts columns of genes from supplementary tables. Genes are given as human symbols even where the study used another organism, and not in the table's order.

Genes (6): CXCL10, CXCL11, CXCL9, GAPDH, IFNG, IL2
Column: 41541_2026_1504_MOESM1_ESM.pdf-1-Target

Paper: PMC13655030
